Paper: PMC4991414
Source: Rummagene, which extracts columns of genes from supplementary tables. Genes are given as human symbols even where the study used another organism, and not in the table's order.

Column: oncotarget-07-19723-s003.xlsx-q0_01-Gene_Symbol
Caption: sets (76 genes) were increased in LGGs (q < 0.01, Fold change≥2, Figure 3A, **Table S2**)
Genes (317): RBBP5, CENPU, CENPK, GINS3, RRM2, DDX52, ACSS3, FLAD1, ADD2, NSD2, EAF2, GABBR1, DEPDC1, INPP5D, ECM2, SACK1D, TAL1, SMS, PIMREG, ATAD5, NACC2, DNMT3A, PNPLA4, AMMECR1, CDCA2, ADA2, DDX39A, CDC45, HNRNPU, ANXA11, CENPI, PLCXD1, DNA2, SPOCK2, NCAPH, TPX2, KIF4A, CENPL, SOX11, AURKB, MKI67, LMNB1, NUSAP1, BUB1B, MCM8, MEX3B, SHCBP1, KIF23, TMEM97, EFEMP1, RABGGTB, RFC3, OIP5, NETO2, TRIP13, DUSP22, GOLM2, MYBL2, SLC4A4, FBL, VAX2, ZNF496, H2AZ1, ZNF300, BIRC5, CENPV, IQGAP3, SNRPB, NT5DC2, CDKN3, MOB3C, NRCAM, ANKRD35, KIF2C, POC1A, GJC1, DTNA, MCM2, PTTG1, PPP1R3D, SPC25, SKP2, FGF1, KIF15, E2F8, TIPARP, UNK, BUB1, EFCAB14, ABCC6, FANCI, TROAP, CEP55, PLEKHF1, EZH2, CDC6, METRN, NUF2, RFC4, HMGB2, CBX2, CDC25A, TUBG1, TCF3, TMPO, MTMR10, TK1, TIMM50, PTBP1, LMNB2, SELPLG, SIAE, CIP2A, NEIL3, SGO2, CENPM, MELK, C1S, GTSE1, KIF14, PCLAF, VARS1, ZNF286A, CH25H, TRIM28, MTFR2, CDC20, MCAM, IKZF2, RPL36, VASH2, SDC1, SOX4, KIF18B, SMARCA4, LIN9, C5orf34, CPQ, ZWINT, KIF20A, VWA5A, HELLS, ALYREF, PLK4, SGO1, IL17RB, CDCA5, PLSCR4, ITPR2, JPT1, ARID1A, ZWILCH, GET4, KIF11, TPK1, SRGAP2, KNL1, EME1, RAD51AP1, AURKA, DNMT1, CCDC167, MAD2L1, HCFC2, NDC80, ORC6, ADRB2, NEK2, PSME4, CDC25C, SPATS2, KCNJ16, HJURP, CEP78, HMMR, FEN1, CENPF, TUBB, PAXIP1, BCAN, UBAP2L, BHLHE41, CSTF3, GABPB2, ASPM, CKS2, MTUS1, CDCA4, BAZ1A, WDR18, PPM1G, CST3, RAMP1, SLC46A3, BRCA1, DEPDC1B, PRC1, CENPA, LRP6, P2RY13, CCNB2, SFPQ, FAM107B, SUZ12, FIGNL1, HDGF, RAE1, ANXA4, GINS1, GINS4, NT5DC1, GLCCI1, SYNC, RANBP1, ECT2, SUOX, ODC1, CDCA8, SINHCAF, CENPE, TBC1D16, SLC29A2, MND1, KIF22, FOXK2, TOP2A, DLGAP5, RNASEH2A, GINS2, MCM10, CST4, HUNK, SPAG5, CDT1, CTPS1, MCM4, CKAP4, CASP2, CHAF1A, UBE2C, CCDC15, GEN1, GNL3, CKAP2L, NCAPD2, TYMS, TMEM131L, PRPF40A, SSPN, BUB3, FANCD2, MASTL, ZNF367, TIMELESS, PRIM1, CLU, DYNLRB2, BZW2, DTL, MEX3A, RBMX, CMYA5, NCAPG, DBN1, CDCA3, PLK1, GATM, TTK, PBK, DSN1, ICAM1, CHEK1, TDG, SPC24, STIL, NCAPG2, CCPG1, TOX3, DNAJC9, FOXM1, ERCC6L, MCM7, BRCA2, MYB, KDM1A, KAT2B, ZBED4, ESPL1, DBF4, DDX49, DDIAS, SPARC, CCNB1, RND2, PITPNC1, CCNF, SORBS1, NDE1, ITGAM, PCMTD1, NCAM1, PAFAH1B3, CDCA7, E2F2, CENPN, CCNA2, MIS18A, SNRPD2, PRPF3, RACGAP1, TNS2, SALL3, COLEC12, CENPH, SRI, PHF11, CENPW
